Source: Rummagene, which extracts columns of genes from supplementary tables. Genes are given as human symbols even where the study used another organism, and not in the table's order.

Genes (6): ANPEP, CD24, CD44, CD47, PROM1, THY1
Column: WJH-14-1985.nxml--Unnamed_0
Caption: effectively, it is mostly necessary to take advantage of surface markers. Common LCSCs are CD**1**  Hepatic cancer stem cell markers and their roles in hepatocellular carcinoma recurrenceCD133CD90CD44CD24CD13CD47OV6EpCAM

Paper: PMC9813843
